Paper: PMC9606229
Gene lists read by software from the paper's tables and supplementary files (Rummagene). Names were converted to human gene symbols, whatever the organism studied; row order is not kept.

Column: Table1.DOCX-0-Table_S1_Real-time_PCR_primer_sequences
Caption: Click here for additional data file
Genes (16): CASP3, CASP7, CASP8, CASP9, CDK1, CDK6, CDKN1A, MAPK1, MAPK3, MAPK8, PPARA, PPARD, PPARG, STAT1, STAT3, TP53

Column: fphar-13-1000639.nxml--Hub_targets
Caption: plot was drawn to show all the docking degrees between them in Figure 4B; **Table 3**  Binding energy of main active components in ECD with hub targetsKaempferolMAPK3MAPK1MYCTP53STAT3MAPK14JUNFOSESR1IL6CDKN1ARELA
Genes (12): CDKN1A, ESR1, FOS, IL6, JUN, MAPK1, MAPK14, MAPK3, MYC, RELA, STAT3, TP53
